Source: Rummagene, which extracts columns of genes from supplementary tables. Genes are given as human symbols even where the study used another organism, and not in the table's order.

Genes (11): SULT1B1 TYMS CXCL6 RNMT RAB12 ARHGDIB CXCL3 UGT2B28 S100A2 OIT3 RALBP1
Column: cin-2010-147.nxml--Unnamed_1
Caption: Set III and Table 2 lists the total number of genes in each set. **Table 3**  List of genes in Gene Set III using each clinico-pathological classification groupingGene symbolUGT2B28LOC440995CXCL6SULT1B1CXCL3RALBP1TYMSRAB12RNMTARHGDIBS100A2ABhD2OIT3ABhD12

Paper: PMC2918356
